Paper: PMC7175540
Gene lists read by software from the paper's tables and supplementary files (Rummagene). Names were converted to human gene symbols, whatever the organism studied; row order is not kept.

Column: 12950_2020_Article_246.nxml--GENE
Caption: polymorphisms (SNPs) for UC, which is believed to be more genetically heterogeneous than CD. **1**  The genes implicated in mucosal barrier function that confer risk to UC [27–29]ECM1CDH1HNF4ALAMB1IL10
Genes (5): ECM1 CDH1 LAMB1 IL10 HNF4A
